Paper: PMC3534086
Gene lists read by software from the paper's tables and supplementary files (Rummagene). Names were converted to human gene symbols, whatever the organism studied; row order is not kept.

Column: pone.0052166.s005.xlsx-FoxJ1_targets-Unnamed_1
Caption: databases, and in the ALI+12 dataset, 67/123 (54%) of such genes were previously identified (**Table S5**)  Overlap of the ciliated MTEC transcriptome with other proteomic, transcriptomic and genomic studies of the cilium and centrosome. (XLSX)  Click here for additional data file
Genes (72): TEKTL1 DNAI1 CYP1A1 DNAH9 HOXA3 CCDC87 DRC11 CIBAR2 ROPN1L RSPH3 DYNLT5 CCDC63 CFAP184 DYNLRB2 TM4SF18 LHB EFHC1 ADAM22 CIMAP1A TTC12 CCDC78 DNAH8 ARNT2 TEKT3 CETN2 DCDC2B RSPH4A NME5 WDR38 CFAP45 IQCH TM4SF1 DCDC2 FBXO31 SPEF1 DNAI4 LRRC34 TEKT1 ATOSA LRRC27 RSPH14 RTN1 CFAP52 SPA17 WDR49 AK5 GPR156 NEK5 SPAG6 LRRC51 KIF9 DNALI1 TEKT2 SPMIP8 SYNE1 DAW1 CFAP251 DNAI3 ANKRD45 FLNC DNAAF1 SPAG8 JAK2 CCDC27 ODAD2 DYDC1 HOXA1 GMPR2 TEKT4 PDE4D RSPH1 AK7

Column: pone.0052166.s006.xlsx-Sheet1-Table_S6_Mining_the_Human_Protein_Atlas_for_localization_of_human_orthologs_of_candidate_ciliated_MTEC_proteins_in_multiciliated_human_tissues
Caption: proteins are encoded by genes that were upregulated 4-fold or more in ciliated MTEC (**Table S6**)  Mining the Human Protein Atlas for localization of human orthologs of candidate ciliated MTEC proteins in multiciliated human tissues. (XLSX)  Click here for additional data file
Genes (393): NGEF FOXA2 EML2 IKBKG MAGI3 DRC3 POSTN LRRC56 GCH1 KLHL5 ZNF263 MRAS SPA17 RUVBL1 HAP1 ENAH DDX19B SNTN METTL6 KIF27 AK1 STK36 TMEM138 PRMT2 SPATA18 CLXN MMUT NELFE MTMR6 MPHOSPH6 CFAP70 AS3MT TRIOBP AASS MLF1 LUM LONP1 IQCE EFCAB6 MBD1 GPR183 TCHP COASY NUCB2 PTPN7 ARHGAP39 KBTBD4 XPNPEP3 SCRN2 ABCC12 FOXJ1 ALOX15 DNAAF11 HIC2 TMEM67 BLTP3B C1R UBXN11 TCTN3 CACNA1H PTDSS2 RALGPS2 SMG1 ZEB2 POC5 MDH1B DNA2 ALLC UBXN10 PCNT CDK20 CKS2 ANKEF1 RSPH1 G3BP2 CISH FANK1 DDO CEP97 FAM161A KIAA0753 DDX20 RILPL2 SPART NQO2 IFT57 TEKT2 CETN2 RDX CFAP53 PXYLP1 SPATA7 CHKA RTTN RNF157 PTPN22 FSIP1 LRRC23 NAT9 CNTROB BBS7 ITPKA GPR176 CEP120 HOXC8 NEK5 MAPKBP1 FLOT1 STK17B HSF2 SFRP2 SNX11 LRRC34 CDC23 TGFBR3 PLCH1 CRIP2 KIF5C RBM5 CCDC18 TCF7 DNAAF4 PASK OTUD7B RUVBL2 TCTN2 ENKUR YES1 SVEP1 CCDC33 NHERF1 CALM1 ETAA1 ODAD4 LRGUK RSPH14 PTX3 FAM13C ARHGAP33 DRC8 HSPH1 JAM3 ABHD8 ODF2 CRIP1 ARL6 LRRN4 COQ8B SUPT6H ZBBX DNAH5 AKAP9 ASPN NEXN CCDC57 STXBP4 PRPF40B MYCBP USP43 CREM CAMK1D GSDME EFHC2 MPHOSPH9 SLF1 BMX NEK11 SAXO2 DNAI1 GRPEL2 KCNRG MAK CPT1B TTLL6 FAM13A AKR1B10 MNS1 GLI2 CCDC92 NIPAL3 DPCD RSPH4A CHKB LMLN POC1A ROPN1L EFHC1 CASP7 EFCAB10 SLC27A2 HSP90AA1 CEP152 KIF9 DNAJC15 ENPP4 RTL6 IGF2 CFAP57 TUBE1 RPGR DYNC2I1 ACYP1 IL3RA CYTIP R3HDM2 CRY2 ABCG1 STOX1 ODAD1 DRC9 CFAP52 MIPEP OGN DYDC1 NMB IFT81 SEMA3A TACC1 OBSL1 NAF1 ZFAND4 STK32A TUBA1A PDE8B GNB5 SMPDL3A CDH26 CDS1 ARHGEF38 ENTPD5 TAGAP ANKRD42 STK33 STXBP1 IFT56 FHL1 AP3M2 SENP2 FHIT NAV3 LCORL DNAH8 PDXK MPP4 SCRN3 RBKS TRIM33 PPP1R16A BCAS1 PACRGL S1PR1 LRRC45 CDKL1 CCN4 MYH10 AQP1 CDC42SE2 PISD SPAG17 SAXO6 LRRC18 S100G CEP350 ME2 SMAP1 INTU RNF125 CCDC77 DNALI1 SPATA17 FAM167A RHPN1 PTGES3 BBS9 EXOC2 GOSR2 GATA2 PPM1E PHF20 TNFSF13B ASB7 FLACC1 FAM161B AKR1C3 IL33R FKBP5 NCS1 DUSP14 PAX6 FSD1L DLK1 MTFR1 DNAI7 ZMYND10 GET1 FEZ1 RYR3 TTC29 MTFR2 ADCY6 PCOLCE2 SAMSN1 ADAMTS2 MED18 GMPR PLA2G6 ESM1 RSPH3 LDHB TMEM231 PON3 WBP11 IFT74 SENP8 CLMP DHX58 CEP83 MUC1 POLR2A DCLK2 LRWD1 MORC1 TSPAN13 TBCEL FGL2 KIF2C AKT3 ARL3 EFCAB7 CEP76 MAST2 IFT54 TFPI PPP1R42 BPHL KCNAB2 MAST3 H2AX WDR54 SLC38A4 GLCCI1 SLC6A12 PPP4R4 CCDC39 SPAST KIF3A DRC5 TMC5 MUC4 ACOX2 TSGA10 OSCP1 IFT25 SPAG6 PHC1 ZWINT ENTPD1 BAIAP2 SPTBN1 IQCC FARSA SLA TOGARAM2 POLG2 CCDC40 PTPA PHF7 ACOT11 ADAMTS5 ASB5 ODF2L PPP1R15A SLC7A3 CEP95 CTXN1 LINGO1 DZIP1L MED19 NUDC NR2F1 ARMC3 HBS1L MTFR1L RFX3 MORN5 NGLY1 CTSS CFAP36 DYDC2 TUBD1 PFN2 IFT22 EEIG2
